Paper: PMC11127633
Source: Rummagene, which extracts columns of genes from supplementary tables. Genes are given as human symbols even where the study used another organism, and not in the table's order.

Column: lqae057.nxml-Table_1-Gene_ID
Genes (57): ACTG1 ADAMTS12 ALK ASAH1 ASH2L BCAS3 BCAT1 C12orf43 CARD8 CDH13 CNTNAP2 COBLL1 CSMD1 DDR2 DLG2 ELOB EPHB6 EXOC4 FHIT FOXRED1 GNAQ HHAT HNRNPH1 INTS10 JMJD1C KMT2C LRP1B MACF1 MAGI2 MAPK4 MDM2 MFF MGAT5B MPHOSPH9 MTUS2 NAV2 NOS1AP NRG1 NRXN3 OAS1 POLR2L POU6F2 PRKN PTPRN2 RBFOX1 RHNO1 RPL26L1 RPL27 SLC30A10 SMYD3 SNRNP35 SNX29 SUPT5H TBPL1 THSD4 TM4SF5 WWOX
